Paper: PMC2944998
Gene lists read by software from the paper's tables and supplementary files (Rummagene). Names were converted to human gene symbols, whatever the organism studied; row order is not kept.

Column: CG-11-326.nxml--Protein
Caption: **2**  DNA Damage Checkpoint Proteins Shown to Regulate Common Fragile Site StabilityATMATRBRCA1CHK1ClaspinFANCD2HUS1SMC1WRN
Genes (8): ATM, ATR, BRCA1, CHEK1, FANCD2, HUS1, SMC1A, WRN
